Gene lists read by software from the paper's tables and supplementary files (Rummagene). Names were converted to human gene symbols, whatever the organism studied; row order is not kept.

Genes (387): PFKFB3, GNG10, PLCB1, ITGA7, PVR, SCN5A, ITGB7, COL6A1, GNB4, GABRA2, ARHGEF1, DAGLA, PREX1, CD22, OSMR, PFKFB4, THBS3, HDAC1, ADAM17, ATP7A, RASAL2, IL6ST, CREB1, MAPK7, PPP3CB, LEPR, CD274, AKT3, SCN1B, ACTG2, PRKACB, PPP1R12A, OXTR, NEGR1, PDGFRB, NRAS, NEDD4L, PLCG1, CASP8, PDCD1LG2, CXCL2, LEF1, PRKCQ, GLG1, TBK1, COX7B2, SNAP25, BCL3, CLTA, ACTC1, GNAO1, IL2RG, TNC, ETS1, RAC1, STK4, CCND1, ICAM1, COL3A1, STAM2, NCSTN, CLTCL1, DNM1, GNB5, ITGB2, RAMP2, CREB3L2, COL6A2, STAT2, GABRA3, NF1, LAMA3, COX6B2, PDGFC, SELPLG, GUSB, CD38, TIMP1, VAV2, RAP1A, MRAS, SLC8A1, TRAF2, WNT5A, AP2S1, JAM3, ENO2, NUMBL, RYR1, ABL2, RASA3, PLA2G4C, ARAF, TRPM2, CACNA2D3, GRK5, FAAH, PPP1R12C, RAB5A, STX3, CD40, SENP2, CLDN9, KAT2B, SOCS1, FYN, STX1B, TCF7L1, GNAS, CD47, DYNC1I1, MYL6, PDK1, PIK3CA, TAB2, TNF, CADM1, LAMC2, RELA, ADCY6, CTSA, MAPK14, CXCL1, RASA2, WNT3A, IL13RA1, FN1, ATF2, IL7, ELK1, FZD2, TCF7L2, IL7R, PRKCD, SELL, STX4, RASGRF1, IL23A, RAC2, CACNA2D1, CD8A, ITGA1, STX2, ATP6V1H, PRKAA1, CSNK1G1, HLA-DQB1, ITGA4, PRLR, KSR1, IL6, BLVRB, PDGFB, ATP6V0D2, JAK2, PDGFD, NCOR2, BAMBI, HMOX1, COL11A1, NEO1, NPR2, CACNA1C, SDC4, HHIP, FGF5, GNA12, CACNB3, RGL1, MET, CLTC, ADCY7, CAMK4, THBS2, BIRC2, SLC9A6, ADRA1D, SPRED3, EGLN2, VANGL2, TIAM1, AGT, FTH1, PPP2R1A, PLCB3, TRADD, MAML2, NECTIN2, TCIRG1, SPRED1, IFNGR2, STEAP2, ITGA3, COL5A1, WNT3, WNT5B, ATP6V0A4, CCR7, NECTIN3, PAK2, ITGB1, ATP2A2, SPHK2, ATP2B4, KCNMB4, LHB, CUL2, KIT, PRKAA2, NRXN2, MLKL, RRAS, FZD4, ATP2B1, PLCB4, CREB5, LAMB3, TCF7, NGF, TNFRSF11A, CREM, FZD8, CACNG8, NTNG2, DTX1, KCNMA1, PORCN, PGK1, COL1A2, IKBKG, MAPK11, NOD2, FZD1, CSF1, PRKCE, ALDOA, L1CAM, MT1M, TH, ITGAV, PXN, DTX2, ITPR2, CREB3L1, PTPRM, BRAF, PLCE1, CDH2, ITCH, COL4A6, FTL, PDGFA, CNTNAP1, IL18R1, CLDN23, VEGFC, DAAM2, RALB, ARHGEF12, RAP1B, CADM3, CD44, GLI2, SHC3, PPP2CB, AKT2, NFKBIB, WNT16, NRCAM, PPP2R5B, COL5A2, MGLL, FZD7, STAM, MAGI2, HLA-A, PTK2, NGFR, JAK3, TPM3, AGRN, DLL3, MAG, STAT1, MAP2K1, STK36, ATP6V1E1, CACNA1S, MT1E, CTNNB1, SOCS5, NLGN2, NAPA, PIK3CD, WNT9A, LAMC1, LAMA4, ITGA11, PAK4, AP2A2, SERPINE1, CCL26, MYLK, MAPK3, ACTB, RIPK1, CXCL8, PPP3R1, PAK3, COX6B1, STXBP1, CDH15, WNT6, PPP2R3A, ITGA2B, MAPKAPK2, ATP6V0E2, FGF2, CXCL3, TNFAIP3, CASP7, VCAN, PTCH1, ATP6V0C, IL11, SDC3, COL5A3, PTGS2, CXCL12, TAB3, NLK, IGF1R, COL27A1, CACNA2D4, AP2A1, HLA-C, CDC42, STAT5A, GAS1, FGFR2, TRAF1, HLA-B, CACNG7, RAB23, CACNA1B, KCNJ12, PSEN2, TFRC, CRKL, MYLK4, FZD9, MYL9, ATP1B1, FOSL1, LIFR, TNFRSF1A, SDC2, SPN, GNG4, RHOA, COL6A3, LYN, CLCF1, PRKCA, WNT7B, IFNAR1, STAT6, JAK1, APH1B, CBL, TRPM7, PRKAG2, ROCK2, VANGL1, NCAM1, CACNB4, GUCY1A2, TF, GNAI2, GNG11, NFATC2, GRK3, NSF, IFNAR2, CSF2, RAB5B, DTX3
Column: 41598_2017_19010_MOESM15_ESM.xlsx-LN1_vs_LN2-Unnamed_89
Caption: and interactions with the extracellular matrix (ECM) than ZsG cells (Supplementary Tables 7A and **7B**)  Supplementary table 7B

Genes (850): NPFFR2, VASP, PABPC5, TCIRG1, NPR2, ST3GAL2, LAMP2, HSPA5, ARPC5, GNS, SOCS1, GAD1, GNG10, ACSL4, THOC2, CD8A, C1R, APP, IGF1R, WNT9A, STX3, CA8, ACVR1, KCNJ12, COL5A1, XIAP, CD63, NXT2, BAMBI, RRAS, SH3KBP1, SLC24A1, CLTA, TNFRSF12A, HSPH1, DLG4, GUSB, AP2A1, SGSH, MED13L, TRAF1, UBA6, PREX1, SEC61G, PARVA, FPR1, SF3B4, PIWIL2, AGRN, SHC3, EIF4G3, OTUD5, BAX, IDUA, ITGB7, SRGAP1, PSMB9, NTN4, F5, SCARB2, STAT6, TUBA3C, GUCY1A2, GPC1, PTGFR, ARPC1B, MYL6, EPB41L1, CAMK4, PLA2G15, RELA, MAPKAPK2, SNAP25, CBL, LAMB3, PSMD8, DEGS1, IL6, VPS37C, PLAUR, RNF185, CHMP2A, MAP2K1, STX4, HERC4, P4HB, CHMP3, IL7R, UBA1, TRPC1, MYLK, ST3GAL6, SEMA4B, NPC1, TNFAIP3, GRIN2D, VEGFC, SNRNP27, RAPGEF1, ACTB, MYH15, TH, PTPRB, FMN2, MAPK11, LEPR, ARHGAP35, DAB2, PAK3, PML, S1PR1, SUMO3, BCL3, IFNGR2, SH2B3, HDAC1, SLIT3, PTAFR, MAPK7, ASAP2, NECTIN2, CCND1, EPS15, BRAF, VANGL2, LTBP1, DNAJC5, UBQLNL, VCL, NRCAM, EPHB2, ALG12, ATP6V0D2, COL6A3, PRKCQ, NOD1, NTRK2, HEXA, LYN, RPN1, CXCL1, PLCB3, TUBB3, PIK3CA, TRADD, ITGA3, THBS3, CKAP4, ARSG, MAN1A2, YKT6, STAM, ATF2, BTG3, CANX, OXTR, KIF5C, TNFRSF14, AKT2, FZD4, LIFR, CD22, B3GLCT, IRAK4, ADRA2C, NAPA, NGFR, SHANK3, NRAS, ATM, RCAN2, CRKL, AP2A2, STXBP1, UFD1, MARCKSL1, LUM, SELL, IL23A, DNAJB11, SELENOS, MGAT5B, MPDZ, CA13, DOLK, ITGA2B, PLXNB2, IFNAR1, CADM3, PDE3B, DNM1, GBA1, PSMD11, ZYX, AQR, RAC1, RASGRF1, EHD2, MAN1A1, UPF3B, ITGA11, TSC2, SMURF1, UBA2, GALNT4, CTSS, TRPA1, PPP2R1A, GNPTAB, ERLEC1, PDCD6IP, RAB31, GPR156, PLAU, EHD3, PLCD1, KCNMB4, ITGA7, ENO2, CREB3L1, PIP4K2C, PFN4, EOGT, EIF2AK3, COL1A2, ST6GALNAC5, GNG11, STT3A, PLAT, IKBKE, BCAP31, SORBS1, OR52N2, MYH9, TF, COL5A2, PDGFB, SEMA4F, UBQLN1, ATG5, SYMPK, NRXN2, SLC16A2, PSMD1, IDS, HGSNAT, EHD1, SMAP2, IL2RG, JAK3, PXN, ITGA1, CYLD, PIP4K2A, PPP1R15A, B3GALNT1, CASP7, CALR, C5, CCL26, MGAT4A, NEO1, NCOA2, ITGB2, FLNA, RIPK1, SF3B1, SLC27A1, ENTPD4, TIAM1, NPBWR1, ASAP1, OGT, B4GALT1, FADS2, PLCE1, RAB22A, ALDOA, HRH1, FZD2, TNC, PVR, PRKCE, RET, SEMA7A, L1CAM, PFKFB4, ERBIN, CHRM3, DNAJC6, IRF3, PLXNC1, SPHK2, DNAJC1, CREB3L2, HSP90B1, RAB11FIP2, CTSF, ACHE, VPS36, TNNC2, DNAJB2, LEF1, KIT, PDIA6, RAB11FIP5, CARD9, ACAP2, PRLR, BMPR1B, CNOT3, MASP1, C1GALT1C1, CDH2, HNRNPU, PAK2, TNFRSF1A, COL11A1, SHANK2, CSF1, ICAM1, SLC1A1, SEC31A, CD38, LIMK1, CSF2, PLCB1, GALNT12, ETV6, ATP2B4, ITGAV, IL7, GSN, RPS6KA3, PIP4K2B, MAD1L1, ST6GALNAC4, PIGT, MLKL, TRPM8, DYNC1I1, CDC16, SMURF2, PSEN2, NGF, STAM2, GCNT2, CYBA, PCBP1, STIM1, NPLOC4, ATP6V0E2, TOLLIP, LAMC1, SMPD1, ATP6V1E1, MAGI2, FZD1, TNFRSF8, SOCS5, ILK, ST6GALNAC6, SEMA4C, ROCK2, CFL1, CLN5, PLCD3, HTR2C, TSG101, SDC4, FN1, SELPLG, NLGN2, SCP2, NUP210, ARAF, USP8, GXYLT1, WASF2, SLC8A1, PSMC4, WNT16, PDGFD, TBXA2R, CUL4B, MAPK14, GEMIN7, DIAPH2, CTSW, GXYLT2, RPS27L, FGF2, KIDINS220, RBL1, GALNT1, LPAR4, AP1G1, U2AF2, XPO1, CACNA1B, PDCD1LG2, ARHGEF7, UBQLN2, TGFBR2, NFKB2, BEX3, OS9, ADCY7, TWIST2, GCNT1, VANGL1, PLPP3, DHX58, MBTPS1, CPT1C, TLR3, GLG1, ERO1B, PIP5K1A, NFKBIB, GABRA3, SENP2, PPARA, DAAM2, MAGED1, PTK2, COL4A6, CDC27, UBA7, MSN, TUBA1A, CHMP4B, UGGT1, SEMA3A, TRAK2, PRPF31, GNAS, LAMP1, TXK, TCF7, BCL10, COL5A3, HPSE, CD47, PPP2R3A, ITCH, MAGI3, ARHGEF12, PSAP, PDGFC, MYD88, SAR1A, SDC2, ATP2B1, GNG4, MGAT4B, PRKCA, AKT3, IL6ST, TEC, RRBP1, DIAPH3, ST3GAL1, FGD1, SERPINE1, MED14, CNTNAP1, INHBA, JAM3, UBE2Z, UBE2A, WASF3, ADCY6, PDGFA, RAP1B, P2RY6, ABAT, PTCH1, IGF2, CACNA1S, PLXNA3, STAT1, ABI2, ORAI2, SRGAP2, CACNA1C, TUSC3, SPRED1, TANK, PLOD3, AP3M1, THRB, FZD8, HTR1D, JAK2, NLK, CD40, SAE1, GRIN3B, TRAM1, SDC3, PYCARD, ACP5, TAB3, AKR1B1, PDE2A, CXCL3, KCNQ4, FLNC, NCF2, GRK5, RAP1A, PGK1, GNAO1, DCN, PAN3, MAPK3, TRAF6, CUL2, TBK1, LAMA4, IQSEC1, GNB5, CREB5, ST6GAL1, PDIA4, IL11, PIGM, NGEF, EGLN2, CLDN23, TCF7L2, ELK1, WNT5A, TFPI, CTNNB1, TBKBP1, GALNT7, VCAN, NUP98, LDHC, UBE2Q2, ISG15, LMO7, SNAP29, UGGT2, CAPN2, LPAR1, KL, ITPR2, C1S, SEMA3C, CXCL8, F3, PPP3CB, MUC7, WWP1, NTNG2, TRPV4, BMPR2, PRPF3, TNFRSF11A, TWIST1, KCNMA1, DNAJC3, PROC, IL13RA1, IQSEC2, STAT5A, CAV2, NEDD4L, ACAP3, CDH15, HBEGF, ACACB, AP1S2, MARCKS, PDIA3, PTPRJ, RAB3B, ATP1B1, AAAS, FYN, RAB5B, MC1R, FOSL1, AMPH, CCR7, LHB, NLRP1, LAMC2, WNT3A, SRSF1, IL1R1, PLCB4, HERC3, RHOBTB1, KLHL9, HLA-A, HOXD10, GRK3, SNAP23, IFNAR2, CLDN9, ETS1, ATP6V1H, TGFB1, S1PR3, THY1, CLCF1, PTGER4, SSR4, TNFRSF11B, EIF4G2, EHD4, PPP1R12C, B3GALT1, TRAF2, ATP6AP1, FGFR2, PORCN, SORT1, LAPTM4A, SIPA1, F8, ACER3, PRKCD, SMAD6, NCKAP1, THBS2, CARD8, OSMR, IL1RAP, IL1A, ATP6V0C, MAOA, PPP2CB, PFKFB3, NUP62, SEMA6C, STX1B, NTF3, PDGFRB, CLTCL1, BET1L, SEC62, DNAJB12, CYP2J2, WNT6, CERS5, CXCL12, EPHA4, SPRED3, GALNS, PLPP1, OLR1, MEF2A, MRAS, PTGS2, UBE2W, PIK3CD, NCAM1, PLCG1, TNFRSF19, TGFB2, DET1, ARSA, TMSB4X, STAT2, GRIK2, ALDH9A1, ITGA4, FRS2, ETV7, ATP2A2, PAK4, WNT7B, RAB5A, MAG, CDC42, LAMA3, STX2, STING1, MYLK4, SRSF2, KAT2B, CREB1, RPN2, MGRN1, VCP, GANAB, IKBKG, MAP3K2, RHOA, SPN, SMAD7, CHRM4, P2RY1, SLC27A2, WFS1, EIF2AK2, NEDD4, IL18R1, MYL9, CTSB, IL17RA, DLG1, CTTN, PTGER3, ROBO3, NEGR1, C1GALT1, HLA-C, GNAL, RYR1, ACVR1C, WNT3, FLNB, VAMP3, FMR1, MAVS, PSMD13, PIGB, B4GALNT1, TFRC, PPP2R5B, CAV1, DIS3, NLRP3, TNF, EPHB6, GNB4, VAV2, BIRC2, COL6A1, CD274, NOD2, AGAP2, RAC2, ALOX5, RELB, TOB2, GNAI2, RAMP2, DOCK1, NECTIN3, RPP25, IQGAP1, ALG11, CASP8, TCF7L1, GNA12, CD59, PPP3R1, DDX3X, SLC16A10, FZD7, SGPL1, RBMX, CD44, STT3B, PLTP, CXCL2, PLA2G4C, COL6A2, NSF, SLC12A5, ARHGEF1, EPN1, CD68, ACTG2, MET, LCK, PRKACB, LAMP3, NFKBIE, CA2, HMOX1, MMP2, EDEM1, TRIM37, ARPC3, TUBB2B, TAB2, SSH1, TRIP12, PDK1, HLA-B, TLN2, GALNT2, IRAK1, ITGB1, PPP1R12A, IRAK3, BDNF, NCOA1, GCNT4, CADM1, TIMP1, PLEKHO2, HLA-DQB1, COL3A1, POLR2L, CLTC, WNT5B, TJP1, EFNB1, CPT1B, INPPL1, POP4, MGAT1, SIN3A, TPP1, NAGA, AP2S1, NRP1, CASK, COL27A1, AP4B1, POMP, FOLR1, MED12, EHHADH, KIF5B, MGAT5, FGF5, CPEB1, NFATC2, CTSA, SLC38A5, GABRA2, PLXNB3, GLA, NCBP1, ADRA1D, SRSF9, BMP8B, PTPRM, PATL1, ATP6V0A4, BTG1, JAK1, UGCG, SEMA3D, ATG12, FZD9, POFUT2, EIF3F, IRAK2, ACTN4
Column: 41598_2017_19010_MOESM15_ESM.xlsx-LN1_vs_LN2-Unnamed_91
Caption: and interactions with the extracellular matrix (ECM) than ZsG cells (Supplementary Tables 7A and **7B**)  Supplementary table 7B

Genes (700): IFNGR2, RRAGD, SLC8A1, HTR2C, LAMC1, ENPP1, ATP6V1H, FZD8, PTAFR, CERS5, CHST12, COL17A1, STAT5A, TAF9B, AMDHD1, WNT6, COL5A2, HYI, KCNE3, PAOX, PDIA4, PTPRR, DHDDS, ACACB, ABCB1, CAT, EBP, CREB3L1, FTH1, TNC, GNG10, PIP4K2C, NT5C2, CREB5, NFATC2, ROCK2, ALDH18A1, PSMD13, MAP4K4, SERPINE1, IKBKG, PEX26, GTSE1, WNT9A, ATP2B4, SLC27A2, MINPP1, CSF1, RPS27L, B4GALT7, ABL2, POLD4, CTSA, RAC1, PSMD1, HSP90B1, LPCAT2, STX3, PDGFA, TPCN2, AP1S2, BRAF, RASA2, PRLR, NGFR, B3GALT6, TNF, EOGT, CACNB4, LAMA3, GALNT2, PLCD1, CACNA1B, INPP4B, MAP3K11, CTSS, SORT1, MYLK, PRKAA2, EHHADH, GUCY1A2, MAOA, ABCA1, HACD1, PLCE1, MAPK14, RAP1A, CSGALNACT1, ST3GAL1, RASAL2, CREB1, HS3ST3B1, KCNN3, TYRP1, MRAS, ITGA11, CHST14, INPPL1, TBXA2R, AKT2, UGDH, RAPGEF1, PRKAA1, ITGA7, NT5E, MAP4K2, BET1L, RELB, GALM, CRKL, ACP5, STRADB, TXNRD1, GFPT2, CASP8, PSAP, BAX, ASS1, CHST2, ENTPD4, TRAF6, SLC27A1, MED13L, RPS6KA3, ATP6V0A4, RENBP, GNAO1, LDHC, AACS, CLN5, LPIN2, CACNA2D3, GCNT2, CDC42, LIPE, DEGS1, IGFBP3, MYLK4, ADA, NSDHL, RRAGC, GNE, HPSE, PRKAG2, ADRA1D, STAT1, CTSW, CACNB3, NME7, IL4I1, ACTB, GSTM4, COL4A6, LEPR, STT3B, PTK2, MAP3K2, KAT2B, ACO1, PRKCE, WNT16, OLR1, CDA, CD68, MAP2K1, LAMC2, PSMD11, VAMP3, CYP2J2, PAK2, PRKCA, SOAT1, GTF2F2, ALOX5, THRB, CD38, FGFR2, EREG, IFNAR1, B4GALNT1, GCLM, SGPL1, OCRL, MGST2, IL2RG, SDSL, PHPT1, PLA2G7, WNT7B, CPT1B, IDUA, GRIN2D, PLPP3, KL, CYB5R2, SHISA5, ADPGK, MITF, GXYLT2, FN1, MMP2, HSPA5, RAC2, SETD1B, PGM1, MAPK8IP1, FZD7, THBS3, LPCAT3, CACNG8, PIK3AP1, VAV2, SYNJ1, DCK, AP1G1, BPNT2, FADS1, PLOD3, PECR, OGDHL, ACAA2, CCNE2, CTSB, POFUT2, CTSF, ATP6V0C, CSF2, NRG1, TNNC2, JAK1, ARAF, GALNT1, EGLN2, NAGA, PDGFB, STX1B, MAPK7, RAPGEF2, ABAT, CLTCL1, YKT6, COL5A1, ATP6V0E2, COX6B1, DGAT2, GNAS, NDUFA1, PDK1, FLOT2, ABCD1, SIN3A, ST6GAL1, STK4, MAPK8IP3, CA8, CD63, ITGAV, ASPNAT, TFRC, BTD, SCP2, CACNA2D1, CACNG7, G6PD, MAPKAPK2, ELK1, FAH, TSC2, NPL, MECOM, RASGRF1, CMAS, RPN1, LPAR1, CREB3L2, ST3GAL2, PFKFB3, ATP6AP1, CBL, PGM3, GYS2, B3GLCT, GXYLT1, CYP11A1, MAPK11, RELA, VEGFC, ATP1B1, STX2, ERCC2, ATM, PRKCD, BLVRB, TBK1, CACNA1S, IL7, COL1A2, PLA2G4C, TNFRSF1A, PAK3, MGAT4A, PHYH, UGCG, JAK3, MGAT5B, SNAP25, SPHK2, CHSY1, MEF2A, GBA1, LPIN3, AGPAT4, NFKB2, ALDOA, SUV39H1, DGKI, MAP3K12, FLNC, ATP6V0D2, RALB, NSD2, PRKAR1A, FGF5, INPP5J, PLA2G15, WNT5A, TCF7L2, YWHAB, GNB5, GAMT, MBOAT7, MGAT5, MAPK8IP2, MGAT1, TAF1, CANX, TRAF2, CACNA2D4, RRAGB, PPP1R3C, HRH1, COL27A1, CHRM3, GAD1, GLA, PIP4K2B, AK5, IL1R1, IFNAR2, PIGM, ATP2B1, PLOD1, PIP5K1A, PPM1B, HMOX1, PPP3CB, NCOA1, GNAL, LAMB3, CMPK1, CUL2, PPP1R3B, GNA12, TGFB1, PIP4K2A, SOCS1, PPP2R1A, WNT3A, COL18A1, GNG4, SGSH, CLTA, HAAO, DHDH, PFKFB4, INPP1, NLK, TAOK1, ELOVL5, SNAP23, NAT1, LAP3, PPP2R3A, ATP6V1E1, KSR1, DUSP2, TBC1D1, OXTR, SYNJ2, TAF15, TAF10, RAB5B, MYL9, CCNE1, MUC7, ATF2, ACSL4, OSMR, CA13, TUSC3, AKR1B1, PDE4A, WNT3, ATP2A2, TPP1, SLC16A2, FADS2, RRAS, NPR2, GYS1, ACADS, PSMD8, ST6GALNAC5, TCF7, PDGFRB, WNT5B, SMOX, HBEGF, GPAT4, COL6A3, IMPA1, PDGFC, CTNNB1, FAR1, CCND1, CACNA1C, ALG11, COL6A1, RPN2, ETNK2, RICTOR, POMP, APIP, ST6GALNAC6, B4GALT1, BID, P4HA1, ECH1, PLTP, GALE, MED12, BDNF, PTGES, PPARA, PPP2R5B, B3GNT7, PSMC4, TF, PSMB9, PAPSS2, FGF2, DUSP3, GGT5, PIK3CD, MGAT4B, TALDO1, PPP1R3F, PKN1, TAF6, GALNT4, RHOQ, GNAI2, PDE7B, HEXA, ST6GALNAC4, LYN, CDS2, COL5A3, MAN1A2, PRKACB, TYMS, IDS, DHRS3, POLD1, STT3A, GATM, GALNT12, HGSNAT, GALNT7, GGT1, RGL1, LCAT, HPRT1, B3GALNT1, ULK1, MAPK3, FZD2, PLCD3, DNMT3A, LPAR4, NTRK2, PKN3, CTH, HDAC1, STIM1, RIMKLA, PLCB3, C1GALT1C1, KCNMA1, TAB2, DGKG, TRPM4, PKN2, STX4, NNT, ENPP2, ACER3, CYB5R3, BTC, ITGA1, FZD9, ALDH1A3, H6PD, FZD4, PIK3C2A, DOLK, ADCY6, RAB5A, TAF13, MAN1A1, ACHE, KYNU, SLC1A1, AKT3, RCAN2, RIMS2, FZD1, GSTM3, APAF1, COL3A1, ENO2, RAP1B, LEF1, NPC1, AOX1, LAMA4, ARSG, NCOA2, ITPR2, ITGA2B, DDO, GGH, PXMP4, SCARB2, SNAP29, DPP4, TIMP1, KCNMB4, COX6B2, ILK, PTGER3, NTF3, ST3GAL6, CKM, LAPTM4A, NAGK, VASP, CHPF2, MED14, NCEH1, PLPP1, AMPD3, B3GALT1, ETS1, TGFBR2, KIT, PDGFD, SLC16A10, TCF7L1, GGCX, CEL, NF1, ARSA, GCNT1, PRKAR2B, GALNS, EXT2, ALDH9A1, YWHAH, RASA3, AKT1S1, COL15A1, UGP2, MTM1, ITGB7, ORAI2, ALG12, CHKA, IL7R, JAK2, NMNAT2, RFK, PLCG1, CAMK4, DUSP8, RRM1, HMGCL, CA2, CYP7B1, HS3ST1, MET, CHST11, OGT, TIAM1, LAMP2, COX7B2, THBS2, RYR1, SARDH, CPT1C, MTHFR, GANAB, MC1R, COL9A3, ADCY7, POLR2L, PAK4, C1GALT1, PDE2A, KMT5B, TGFB2, PTGFR, TCIRG1, RPE, GPD2, IL6, LAMP3, PPP2CB, GCNT4, SESN3, FLNA, UAP1, PLD3, GNB4, SLC52A3, SLC24A1, GBE1, PON3, SORBS1, PIK3CA, GLCE, CANT1, FTL, RHOA, FLNB, APOA4, HYAL4, COL11A1, NGF, TAF1L, ITGA4, TRAK2, DUOX2, MGLL, SHC3, GUSB, IL1A, GFPT1, PTGS2, ITGA3, PLCB1, TH, CYP2S1, MAN2B2, PPP3R1, NUDT7, CDK6, PLCB4, PIGT, HS3ST3A1, TAOK2, UPRT, GNG11, PIGB, GUCY2C, PPP1R12A, COL13A1, IGF1R, LAMP1, GPX8, SMPD1, PGK1, PMAIP1, TRPC1, DUSP9, PDE3B, GNPTAB, COL6A2, CH25H, AP3M1, PNPLA2, PLOD2, COL9A2, FYN, AP4B1, ADRA2C, NRAS, CLTC, GNS, ITGB1
Column: 41598_2017_19010_MOESM15_ESM.xlsx-LN1_vs_LN2-Unnamed_93
Caption: and interactions with the extracellular matrix (ECM) than ZsG cells (Supplementary Tables 7A and **7B**)  Supplementary table 7B

Genes (533): CHMP2A, LAMA3, DNAJC6, UBA1, STAT5A, B2M, CD8A, FHL2, PRKAR1A, RELB, CXCL12, C5, P2RY1, NCAM1, ACACB, F8, NTNG2, LAMC1, WNT5B, KAT2B, TRIM37, NRAS, HSPA5, STING1, AP2A2, ACTN4, C1R, CD38, CUL4B, PRKAR2B, AMPH, PDGFA, SLC16A2, COL3A1, MED12, CREB5, STAT1, GNAS, WNT9A, FZD4, GRK3, PLCG1, LCK, FZD1, ATP6V1H, CTNNB1, STAT2, PPARA, ATP6V0A4, CDH2, F3, PLA2G4C, CASP8, TANK, COL5A3, MLKL, SLC16A10, HERC4, ACAP3, TGFB1, TFRC, TGFBR2, ITPR2, ATP2A2, VCAN, ASAP1, PPP2R1A, HERC3, ACAP2, PLCE1, IRF3, WTIP, CFL1, C1S, JAM3, RAC2, CARD9, PLCB1, HLA-C, ATP1B1, UBE2Q2, TREX1, SMAP2, CLDN23, MRC2, CADM3, INPP5J, MAGI2, DLG4, GNB5, SIPA1, ARPC1B, IL1RAP, RHOBTB1, ITGA2B, VCL, NECTIN3, BID, PTGS2, PLA2R1, UBE2W, SELL, SERPINE1, COL6A3, VAMP3, PIK3C2A, ITCH, UBA7, HSP90B1, COL6A1, RAP1B, COL11A1, STAM, UBA2, MAPK3, PDIA3, TNFRSF11A, PTK2, NEDD4L, RAB11FIP2, NFKBIE, TAB2, ROCK2, ARPC5, ITGB1, IL6ST, PDCD1LG2, PAK2, CD40, COL4A6, NEDD4, TNFRSF19, WNT3, TAPBP, GNG10, PIK3CA, TLR3, FZD2, NXT2, CAV2, PDCD6IP, LAMC2, CADM1, ATG12, TEAD1, CARD8, ADCY7, THBS2, DHX58, CLCF1, MOB1B, AGRN, EHD4, MYL9, ATP6V0D2, MITF, SOCS5, SELPLG, FGFR2, IL7, MTM1, USP8, LEF1, IRAK4, SDC2, STAT6, PML, SOCS1, TRAF6, CHMP3, SPRED3, PLAUR, ULK1, NOD1, MARCKS, EPN1, IL7R, RAB11FIP5, SDC4, WNT16, TUBB2B, FZD9, DYNC1I1, TEC, MSR1, DET1, MYLK4, IL11, NLGN2, CD81, ITGAV, PLAT, WNT7B, FZD7, LIMK1, STIM1, SPRED1, PRKCQ, CYBA, TUBB3, TAB3, EHD3, CREB3L1, STAM2, IFNAR2, TBXA2R, BRAF, GLG1, CDC27, OSMR, DLG2, F5, L1CAM, MAG, SEC61G, FOLR1, IL23A, IQSEC1, NFKB2, GUCY1A2, IQSEC2, NGFR, ACTB, UTP14A, HLA-A, LAMA4, PLPP3, IFNGR2, CALR, PRKCA, PDGFC, CDS2, GNAI2, CCND1, VASP, CD44, COL5A1, EHD1, ARHGEF12, TCIRG1, TNC, PRKACB, IGF1R, CSF1, NRCAM, UTP14C, RPP25, CD72, JAK3, ARAF, COL5A2, TNFRSF8, WNT6, MYD88, OCRL, CDC42, FYN, INPP1, TH, ATP6V0C, COL1A2, CAPN2, STX12, NECTIN2, CCL26, CORO1A, INHBA, ITGA7, RELA, SYNJ2, CDH15, CD59, ISG15, CREB1, TRAF2, TRADD, SMAD6, NCOA1, DGKG, RAB5B, SMURF2, XPO1, ITGA1, MET, IKBKG, TRIP12, LAMP1, CREB3L2, NOD2, IL1R1, NGF, AKT3, TLN2, ASAP2, CLTCL1, OLR1, PIP4K2B, ARHGAP35, PRKAA2, JAK1, PTPRM, SIN3A, IFNAR1, NCOA2, IL17RA, MSN, CTSS, PPP2CB, ATM, HDAC1, GSN, CCR7, TNFRSF1A, CBL, THBS3, SAE1, DNM1, GNG11, ATP6V1E1, COL6A2, UBE2Z, FN1, GNL3L, WNT5A, ATP6V0E2, IFITM1, ACSL4, AP2S1, TEAD2, WASF3, RAB22A, MASP1, CASP7, SEC62, PRKCE, ITGA11, CAMK4, IL13RA1, TNF, NCF2, CD47, IRAK3, CD274, RET, BMP8B, PLCD3, RAC1, SYNJ1, TXK, NRXN2, NEO1, CDC16, RAB31, BCL3, MAPK11, PDGFB, NFKBIB, ITGB7, POLR2L, PREX1, PAK3, VEGFC, BCL10, BAX, PDGFRB, NLRP1, CRKL, TGFB2, TCF7, RHOA, GLI2, CXCL1, ATG4A, TUBA1A, AKT2, LIFR, PVR, PLAU, ATP6AP1, VPS36, NLRP3, CXCL2, TSG101, MMP2, SQSTM1, FZD8, CXCL3, IL6, ERBIN, LYN, HLA-B, LAMB3, PIK3AP1, POP4, LEPR, ICAM1, BPNT2, MED14, PYCARD, MOB1A, TUBA3C, LAMP2, WWP1, YWHAB, GNB4, KIT, CSF2, SPHK2, LATS2, PROC, NFATC2, AGAP2, TNFRSF12A, MARCKSL1, PPP3CB, JAK2, ULBP2, ACVR1, ADCY6, ATG7, IKBKE, TRAF1, PRLR, MAPK14, PLEKHO2, SFTPD, IRAK2, IRAK1, PLCB4, CHMP4B, CLTC, RAP1A, RIPK1, HLA-DQB1, PPP1R12A, PAK4, UBA6, VAV2, IL1A, SDC3, CLTA, CCN2, TNFRSF14, TNFAIP3, YWHAH, RCAN2, DGKI, PLCD1, UBE2A, SMURF1, INPP4B, IL18R1, SHC3, MED13L, PIP5K1A, CPT1B, AMOT, TFPI, NEGR1, PRKCD, CANX, IMPA1, ACP5, WASF2, KLHL9, PLPP1, WNT3A, LHB, OSCAR, PIP4K2C, BIRC2, BMPR2, ITGA3, TBKBP1, ARPC3, CPT1C, TSC2, IL2RG, ITGB2, ITGA4, OTUD5, TNFRSF11B, PRKAA1, CXCL8, APAF1, SH3KBP1, EHD2, TIAM1, CD22, THRB, CLDN9, GRK5, ATF2, MYLK, SNAP23, ARHGEF1, MAVS, RPS27L, TBK1, CTSB, DAB2, CNTNAP1, TCF7L2, PLCB3, PXN, THY1, DLG1, CYLD, ATG5, RAB5A, XIAP, PPP3R1, PIK3CD, TP53BP2, MAP2K1, AP2A1, CUL2, DDX3X, SMAD7, VPS37C, INPPL1, CAV1, FOSL1, MGRN1, PIP4K2A, TCF7L1, BMPR1B, PRKAG2, GNG4, TOLLIP, EPS15, COL27A1, SPN
Column: 41598_2017_19010_MOESM15_ESM.xlsx-LN1_vs_LN2-Unnamed_95
Caption: and interactions with the extracellular matrix (ECM) than ZsG cells (Supplementary Tables 7A and **7B**)  Supplementary table 7B

Genes (253): EGLN2, TIAM1, FZD7, IL6ST, LYL1, BAX, PLCE1, LAMC1, PDGFB, XIAP, PTGS2, NFKBIZ, CD44, CTTN, RAP1A, ITGB7, ZEB2, YWHAH, IGFBP3, GSTM3, KAT2B, SHC3, CD40, ELK1, MAP2K1, PTCH1, CCNE1, CASP8, HMGA2, FZD1, PLAU, NAT1, NSD2, MMP16, FLI1, ACTN4, NGFR, STAT1, LAMC2, PIK3CA, HOXA11, CREB5, SOCS1, ITGB1, ETS1, EML4, MRAS, RRAS, MGST2, ATF2, FZD8, CCNE2, TCF7L2, MSN, HHEX, LAMA3, TFE3, HLA-A, TAF15, HOXD10, TCF7, PAK2, TGFB1, CXCL8, NR4A3, TRAF6, TWIST1, BMP2K, CDC42, TCF7L1, ITGA2B, ETV7, VEGFC, HDAC8, RUNX2, MAPK11, MITF, PBX1, RAPGEF1, RASA2, AR, GLI2, SIN3A, IL6, HHIP, LYN, IGF1R, CRKL, IRF3, IGF2, CREB3L2, CREB3L1, BMPR2, KDM6A, TNC, PLAUR, JMJD1C, HLA-B, EGR3, PDGFD, GPC1, MAF, VAV2, MAPK7, LUM, ABCB1, HDAC6, CCND1, FUS, FLNC, PIM2, KIT, RHOA, NFKB2, CSF2, BMI1, WNT3, TRAF1, VIM, MAD1L1, RAC2, LAMA4, PRKACB, FN1, TFG, AKT3, ARHGEF1, TMPRSS2, NKX3-1, ACTB, LAMB3, WNT5B, JAK1, FZD4, ITGA3, FGF2, RELA, WNT5A, PIK3CD, E2F1, JAK3, PML, CBL, TWIST2, PLAT, LMO2, PDGFC, CCR7, DDX3X, ZEB1, MECOM, HOXA10, SDC2, EPAS1, RARB, MAPKAPK2, ATP6V0D2, PTK2, RAC1, ITPR2, DNMT3A, PRKCA, HPSE, ILK, PDGFRB, IKBKG, ARNT2, BRAF, FGF5, RB1, HSP90B1, CREB1, BID, FGFR2, TGFBR2, YWHAB, TPM3, SP100, PDGFA, PAK3, DCN, CAV2, WNT6, WNT16, COL4A6, FLNB, MAPK3, HMOX1, H2BC21, FRS2, ROCK2, MARCKS, WNT9A, RECK, ERG, HDAC10, MSH2, FZD2, H2BC12, IQGAP1, FZD9, ALDH1A3, ATM, CTNNB1, CD63, AKT2, WNT7B, RBL1, TRAF2, MMP2, APAF1, MET, ARAF, HLA-C, BIRC2, FLNA, DLG1, PPP1R12A, CUL2, HDAC1, LEF1, PXN, SDC4, PMAIP1, ETV6, PPP1R12C, PAK4, CDK6, RALB, MAPK14, EGR2, RUNX1, PLCG1, GSN, CAV1, WNT3A, ITGAV, STK4, PRKCE, RARA, STK36, TGFB2, TRADD, TNF, STAT5A, RET, RAP1B, GSTM4, NRAS, KIF23, ARHGEF12, HBEGF, EIF2AK2
Column: 41598_2017_19010_MOESM15_ESM.xlsx-LN1_vs_LN2-Unnamed_97
Caption: and interactions with the extracellular matrix (ECM) than ZsG cells (Supplementary Tables 7A and **7B**)  Supplementary table 7B

Genes (455): SAR1A, PRKCD, HLA-DQB1, TAF13, PPP2R1A, MAP2K1, MAF, COL11A1, H2BC21, SRSF9, ACTN4, HDAC6, NCF2, VCP, HCFC1, FZD1, CCNE1, ARPC5, COX6B2, PPP2CB, TAF9B, NCAM1, BRAF, LEF1, CSF2, STAT5A, CTTN, ICA1, GNG11, TGFBR2, ABL2, SLC8A1, CPE, GNG4, PSMC4, CLTCL1, NEDD4, FZD7, CFL1, SRSF2, SEPTIN6, TCF7L1, TRAF6, VCL, PDE3B, JAM3, STAT1, MYH9, NRAS, BCL10, IRAK1, GNAO1, CASP8, DNAH2, PAX6, APP, CD38, SNCAIP, CD44, PSMD1, APOL1, AKT3, SERPINB2, JAK1, EIF2AK3, IL11, COL5A1, NFKB2, IL2RG, HHEX, HNF4G, MRC2, GNAL, MAPK3, E2F1, PKN2, PRKAA1, DCLRE1C, GRIN3B, SLX4, REST, H2AZ2, DYNC1I1, TH, ITGA2B, RYR1, BDNF, CARD9, PDGFB, PDGFA, C5, TNF, ELK1, C1R, CXCL3, ATP6V1E1, CACNB3, MX1, PDGFRB, NLRP3, GRK3, FLNA, SPHK2, NECTIN2, AP2S1, NXT2, JAK2, ERCC1, PSMD8, TNFRSF11A, FZD9, FZD8, PIK3CD, BID, THBS2, RPS6KA3, HLA-A, PDE7B, PLCB4, RELB, SRSF1, UBA7, TRIM21, EGR3, PRKAA2, RRAS, ARHGEF12, SERPINB1, PPP3CB, CXCL2, FZD4, ETS1, ADA, TRADD, ITPR2, NR5A2, CCND1, WNT9A, CANX, RAG1, TRRAP, TJP1, WNT7B, CREB5, HDAC10, PSEN2, NFATC2, WNT5A, FPR1, ARAF, RAB5B, LAMP1, CACNG7, CAT, KDELR3, KRT18, IRAK4, HDAC1, C1S, ICAM1, CDH2, PRKCE, MSN, IKBKE, RELA, ARHGEF26, IRF3, DOCK1, PLA2G4C, RAB9B, CRKL, PTAFR, TNFRSF14, CDC42, IL1R1, CSF1, PIK3CA, HIP1, KAT2B, GNB4, KSR1, USP1, PSMD11, ACTB, MACROH2A2, CORO1A, BIRC2, TNFAIP3, CTSS, CLDN9, CLDN23, ITGA4, TGM2, KDELR1, RIPK1, CDC16, COX7B2, TUBB3, BRIP1, ALS2, MAPK14, GNAZ, AKT2, CXCL12, IL23A, MAP3K11, PLCG1, FLNC, BACE1, NKX6-1, TTN, RHOA, CAV2, APAF1, CLTA, WNT3A, ARPC1B, PLCB1, FZD2, MARCKSL1, HNRNPUL1, PFN4, EIF2AK2, UBA1, SHC3, PLCB3, CD40, IGF1R, ITGA11, ITCH, WASF2, CREM, TUBA1A, GAD1, SERPINE1, GABRA3, CXCL8, SEC61G, LEPR, SELPLG, LAMC2, RB1, HSPA5, POLD4, AP2A2, IFNAR2, IL7R, PYCARD, CTNNB1, ALOX5, CDC27, RAB5A, RPA3, TCF7, TPM3, CDK6, IFNAR1, BNIP3, CLTC, PLA2R1, ATG5, AP2A1, ATP6V1H, POLR2L, TGFB2, WNT6, PPP3R1, TCF7L2, ATP6V0A4, CACNB4, HLA-C, CACNA1B, COL5A3, CD81, HDAC8, GNA12, ITGA3, TMPRSS2, ARPC3, CREB3L2, TLN2, CCNE2, WNT3, RO60, LYN, TNFRSF1A, LAMP2, CACNA2D1, PDE2A, DLG4, NFKBIB, COL5A2, SERPINB9, ITGB2, CREB1, ATP6V0D2, CBL, IKBKG, TAF10, STAT2, MAPK11, BCL2L13, NCSTN, POLD1, CYBA, TCIRG1, LAMA4, WNT5B, EMD, CAMK4, PKN1, CXCL1, COL1A2, HBEGF, PRKCQ, EIF4G3, ATM, MASP1, MET, HSF1, TRAF1, PKIA, DNAJC3, ATP6AP1, PINK1, PDIA4, PPARA, NCOR2, IRAK2, DNAH1, ITGA1, CACNA1C, EGR2, SP100, ROCK2, ATP6V0E2, PXN, JAK3, DDX3X, SIN3A, NTRK2, CAV1, FN1, NDUFA1, NRP1, ADCY6, NEFM, PKN3, GRIN2D, COL27A1, ITGA7, DNM1, IL18R1, ATP2A2, CAPN2, ITGB1, MRAS, MAOA, GNB5, ILK, IL6, TGFB1, NFKBIE, BAX, GNG10, CD8A, ATP6V0C, PTK2, ADAM17, COL3A1, IL1A, FYN, ITGB7, CACNG8, YWHAB, FAAP24, PRKACB, RAP1A, RAP1B, LAMB3, IFNGR2, RAC1, DLG1, MYBL1, ACP5, COL4A6, PRKCA, MAVS, LAMC1, XPO1, SGCB, PTGS2, NOD2, SOCS1, GRK5, XIAP, CACNA2D3, WNT16, RORA, LCK, CASP7, GYPC, CACNA2D4, FANCF, FLNB, ACTC1, GNAS, TUBB2B, NUP98, APBB1, STAT6, FOSL1, PRKAG2, TP53INP1, SDC2, NOD1, GABRA2, TAB2, EIF4G2, ITGAV, DNAI1, LAMA3, ATF2, RAC2, LRRK2, CACNA1S, ADAM10, TRAF2, ADCY7, CALR, SPN, TAF6, RHOG, YWHAH, TUBA3C, THBS3, GNAI2, PML, PSMD13, TLR3, RNASEL, MYD88, H2BC12, GPSM1, UCHL1, APH1B, TBK1, PDE4A, VIM, GUCY1A2, SERPINB6, COX6B1, HLA-B, CREB3L1, LRP1
Column: 41598_2017_19010_MOESM15_ESM.xlsx-LN1_vs_LN2-Unnamed_99
Caption: and interactions with the extracellular matrix (ECM) than ZsG cells (Supplementary Tables 7A and **7B**)  Supplementary table 7B

Genes (8): PRICKLE1, IPPK, MEF2C, IRF1, TP53I3, ITGB8, DUSP4, ANAPC2
Column: 41598_2017_19010_MOESM15_ESM.xlsx-LN1_vs_LN2-Unnamed_101
Caption: and interactions with the extracellular matrix (ECM) than ZsG cells (Supplementary Tables 7A and **7B**)  Supplementary table 7B

Genes (6): ANAPC2, DUSP4, IPPK, MEF2C, PRICKLE1, IRF1
Column: 41598_2017_19010_MOESM15_ESM.xlsx-LN1_vs_LN2-Unnamed_103
Caption: and interactions with the extracellular matrix (ECM) than ZsG cells (Supplementary Tables 7A and **7B**)  Supplementary table 7B

Genes (7): CLP1, IPPK, ANAPC2, TP53I3, DPYD, ITGB8, IRF1
Column: 41598_2017_19010_MOESM15_ESM.xlsx-LN1_vs_LN2-Unnamed_105
Caption: and interactions with the extracellular matrix (ECM) than ZsG cells (Supplementary Tables 7A and **7B**)  Supplementary table 7B

Genes (5): TRPV6, IRF1, MEF2C, PRICKLE1, ITGB8
Column: 41598_2017_19010_MOESM15_ESM.xlsx-LN1_vs_LN2-Unnamed_109
Caption: and interactions with the extracellular matrix (ECM) than ZsG cells (Supplementary Tables 7A and **7B**)  Supplementary table 7B

Genes (8): IRF1, ANAPC2, TRPV6, ACAT2, ITGB8, MEF2C, SLC4A2, PRICKLE1
Column: 41598_2017_19010_MOESM15_ESM.xlsx-LN1_vs_LN2-Unnamed_111
Caption: and interactions with the extracellular matrix (ECM) than ZsG cells (Supplementary Tables 7A and **7B**)  Supplementary table 7B

Genes (13): ACAT2, TIGAR, IPPK, TP53I3, MEF2C, DPYD, SLC4A2, CMPK2, DHCR24, ITGB8, DUSP4, TRPV6, SQLE
Column: 41598_2017_19010_MOESM15_ESM.xlsx-LN1_vs_LN2-Unnamed_113
Caption: and interactions with the extracellular matrix (ECM) than ZsG cells (Supplementary Tables 7A and **7B**)  Supplementary table 7B

Genes (6): SCNN1A, DUSP10, HMGCR, CACNG4, SFRP1, MAGI1
Column: 41598_2017_19010_MOESM15_ESM.xlsx-LN1_vs_LN2-Unnamed_141
Caption: and interactions with the extracellular matrix (ECM) than ZsG cells (Supplementary Tables 7A and **7B**)  Supplementary table 7B

Genes (8): SCNN1A, FGD3, PABPC4L, EEF1A1, MAGI1, SFRP1, CDH4, BAG1
Column: 41598_2017_19010_MOESM15_ESM.xlsx-LN1_vs_LN2-Unnamed_151
Caption: and interactions with the extracellular matrix (ECM) than ZsG cells (Supplementary Tables 7A and **7B**)  Supplementary table 7B

Genes (5): CXADR, RSAD2, PKP2, CACNG4, EEF1A1
Column: 41598_2017_19010_MOESM15_ESM.xlsx-LN1_vs_LN2-Unnamed_159
Caption: and interactions with the extracellular matrix (ECM) than ZsG cells (Supplementary Tables 7A and **7B**)  Supplementary table 7B

Genes (7): IL13RA2, SMO, CSF3, IL24, PPP2R2C, FGF13, IL1B
Column: 41598_2017_19010_MOESM15_ESM.xlsx-LN1_vs_LN2-Unnamed_161
Caption: and interactions with the extracellular matrix (ECM) than ZsG cells (Supplementary Tables 7A and **7B**)  Supplementary table 7B

Genes (9): PPP2R2C, IL13RA2, CAMK1, CXCL11, CSF3, SMO, FGF13, IL24, IL1B
Column: 41598_2017_19010_MOESM15_ESM.xlsx-LN1_vs_LN2-Unnamed_169
Caption: and interactions with the extracellular matrix (ECM) than ZsG cells (Supplementary Tables 7A and **7B**)  Supplementary table 7B

Genes (9): IL13RA2, CSF3, CXCL11, IL24, SMO, IL1B, PPP2R2C, FES, FGF13
Column: 41598_2017_19010_MOESM15_ESM.xlsx-LN1_vs_LN2-Unnamed_171
Caption: and interactions with the extracellular matrix (ECM) than ZsG cells (Supplementary Tables 7A and **7B**)  Supplementary table 7B

Genes (6): IL24, CXCL11, IL13RA2, IL1B, CSF3, PPP2R2C
Column: 41598_2017_19010_MOESM15_ESM.xlsx-LN1_vs_LN2-Unnamed_175
Caption: and interactions with the extracellular matrix (ECM) than ZsG cells (Supplementary Tables 7A and **7B**)  Supplementary table 7B

Genes (26): PLCG2, EPHA2, FGFR1, PPARG, PAK6, PLAAT3, BHLHE41, PARD6B, PI4KA, EGLN1, LAMA1, IL1R2, UNC13A, INHBB, COL1A1, NOG, STS, CARD11, TBL1X, SNAI2, PHLPP2, TLR4, ACSL5, HSD11B1, KITLG, RPS6KA2
Column: 41598_2017_19010_MOESM15_ESM.xlsx-LN1_vs_LN2-Unnamed_201
Caption: and interactions with the extracellular matrix (ECM) than ZsG cells (Supplementary Tables 7A and **7B**)  Supplementary table 7B

Genes (17): TLR4, RPS6KA2, TBL1X, PLAAT3, IL1R2, EPHA2, PPARG, FGFR1, PI4KA, PLCG2, EGLN1, KITLG, PAK6, PARD6B, CARD11, ACSL5, SNAI2
Column: 41598_2017_19010_MOESM15_ESM.xlsx-LN1_vs_LN2-Unnamed_203
Caption: and interactions with the extracellular matrix (ECM) than ZsG cells (Supplementary Tables 7A and **7B**)  Supplementary table 7B

Genes (14): PLCG2, RPA4, EGLN1, TLR4, ABCG2, PAK6, CARD6, HSD11B1, PI4KA, CARD11, MAOB, PARD6B, SNAI2, RPS6KA2
Column: 41598_2017_19010_MOESM15_ESM.xlsx-LN1_vs_LN2-Unnamed_205
Caption: and interactions with the extracellular matrix (ECM) than ZsG cells (Supplementary Tables 7A and **7B**)  Supplementary table 7B

Genes (12): EPHA2, RPA4, FGFR1, PARD6B, PAK6, KITLG, PPARG, SNAI2, RPS6KA2, PLAAT3, ACSL5, PLCG2
Column: 41598_2017_19010_MOESM15_ESM.xlsx-LN1_vs_LN2-Unnamed_207
Caption: and interactions with the extracellular matrix (ECM) than ZsG cells (Supplementary Tables 7A and **7B**)  Supplementary table 7B

Genes (13): LAMA1, PLCG2, ARHGEF11, PAK6, FGFR1, EPHA2, TLR4, EGLN1, UNC13A, PLAAT3, TBL1X, KITLG, COL1A1
Column: 41598_2017_19010_MOESM15_ESM.xlsx-LN1_vs_LN2-Unnamed_209
Caption: and interactions with the extracellular matrix (ECM) than ZsG cells (Supplementary Tables 7A and **7B**)  Supplementary table 7B

Paper: PMC5792437 (part 37 of 66)
